Paper: PMC3675212
Source: Rummagene, which extracts columns of genes from supplementary tables. Genes are given as human symbols even where the study used another organism, and not in the table's order.

Column: pone.0065165.s005.doc-0-HUMAN_potential_miRNA_4
Caption: **Figure S5**  Alignment of orthologous miRNA genes. A) Human (hsa-mir-3064) and mouse (mmu-mir-3064) miRNA genes matching the sequence in chicken. Mature miRNA regions are marked with a square. B) Murine miRNA genes (mmu-mir-677, -686, -717, -763, -1839, -1893, -1896, -1897, -1898, -1902, -1907, -1949, -2139, -3059, and -5125) aligned with human sequences. C) Fifteen potential human miRNA genes acquired based on alignment with 15 murine miRNA genes. D) Small RNA expression data for sequences matching the four potential new miRNA genes in human (hsa-mir-677, -1839, -1897, and -1949).(DOC)  Click here for additional data file
Genes (10): HMGA2 KLHDC7A HIPK3 ATP5F1B GPC3 SRRM2 EPC1 ZFR TRPS1 PSMB5

Column: pone.0065165.s008.docx-0-host_gene
Caption: **Table S2**  Dysregulation of expression in diseases associated with 27 human miRNA/host gene pairs with cross-species conserved co-location. (DOCX)  Click here for additional data file
Genes (23): COL27A1 PANK3 R3HDM1 SLIT3 RCL1 WWP2 AOPEP NFYC CTDSPL SREBF2 ARPP21 HNRNPK TLN2 TRPM1 PANK1 EGFL7 WDR82 MYH7B TMEM245 SKA2 SMC4 DGCR8 SLIT2

Column: pone.0065165.s007.doc-0-host_gene_ID
Caption: **Table S1**  Intragenic miRNAs with polymorphic seed regions in human, mouse, and chicken. (DOC)  Click here for additional data file
Genes (99): SCD5 FRMD4A TCEANC2 DRD2 IGF2BP2 MCU MEGF6 RBM47 SMC4 DIS3L2 SGIP1 KLHL25 NELFA PATJ PLEKHJ1 DNM2 ATP11C FNTB RTCA ANTXR1 HAUS4 CDC20B EIF4H DNAJC5 BIRC7 BCAS1 RXRA SREBF2 TNPO1 DKC1 TRIM25 SORCS2 NDUFS8 CPSF1 FZD8 RPS6KA4 PITPNC1 NELFE VPS39 PTPRJ WDR91 SVIL TMEM39B RBBP8 PMP22 CIT FAM114A1 NDRG2 ASB3 RAD21 LRRC69 NOP56 CUL2 PTOV1 GALNT7 FAT2 CYRIB CTIF PAX5 LRWD1 SOX7 UHRF1 ADAMTSL4 SFRP1 FOXP4 CCAR1 PINX1 RAB38 GOLGA8A ZDHHC14 IK AATF PRKG1 MYH7B PLEKHM1 CTBP2 RAB40B ROR2 ARF1 DGCR8 AGPAT1 NR2F2 ATF2 CHURC1 FOXP2 NFATC2IP DDR1 TAF1D NHERF1 PCBD2 CLCN5 ANKRD30B GIPR ASTN1 TRIB2 DCAF6 SLIT3 SND1 CALR
